Paper: PMC13631268
Source: Rummagene, which extracts columns of genes from supplementary tables. Genes are given as human symbols even where the study used another organism, and not in the table's order.

Column: 44318_2026_891_MOESM1_ESM.xlsx-Primer_sequences-Primer
Genes (17): NDUFA2 TRAF3IP3 PPARGC1A ESRRA KDM6A ATP5F1D LMNB1 NDUFB1 COX4I1 HK1 NDUFA13 NBPF9 NDUFAF4 TBP CCDC3 UQCRQ HK2
